Source: Rummagene, which extracts columns of genes from supplementary tables. Genes are given as human symbols even where the study used another organism, and not in the table's order.

Genes (5): GAPDH, B2M, CPSF6, ALYREF, NUDT21
Column: 18_2022_4402_MOESM1_ESM.docx-0-Gene
Caption: Supplementary file1 (DOCX 39 KB)

Paper: PMC9249705
